Paper: PMC12385667
Source: Rummagene, which extracts columns of genes from supplementary tables. Genes are given as human symbols even where the study used another organism, and not in the table's order.

Column: entropy-27-00776.nxml-Table_5-Triplet
Genes (10): TSHZ1 GAA AGA FBN2 TBX1 GCA CGA ITGA2B ATM PCYT1A
